Paper: PMC9612946 (part 5 of 11)
Gene lists read by software from the paper's tables and supplementary files (Rummagene). Names were converted to human gene symbols, whatever the organism studied; row order is not kept.

Column: Table_4.XLSX-Neuronal_cell_type_specific-Unnamed_14
Caption: 2011; Werling et al., 2016. The genes in these gene sets are summarized in **Supplementary Table 4**  Click here for additional data file
Genes (31): WDR76, STEAP2, ARHGAP32, YWHAH, COL25A1, PDGFC, FOXG1, CAPN6, NECTIN3, NRXN2, LRRTM4, KCNQ5, AGFG2, EGFR, THSD7A, DTNA, ENC1, ANKRD34B, ISLR2, SPOCK3, SLC60A1, NELL2, FNDC5, NRXN3, SATB2, KALRN, OLFM3, KCNAB1, GABRA1, NEUROD1, MATK

Column: Table_4.XLSX-Neuronal_cell_type_specific-Unnamed_15
Caption: 2011; Werling et al., 2016. The genes in these gene sets are summarized in **Supplementary Table 4**  Click here for additional data file
Genes (31): PTPRD, FAT4, ARHGAP36, CYP46A1, SPOCK3, SLIT1, CALM1, AHI1, KIT, IQCJ-SCHIP1, CHN1, ENPP5, BCL11A, ARL4D, PCP4, EPHA6, SATB2, ZNF804A, LINGO2, SV2B, GRIP1, GALNT14, GRIN2A, SLC44A5, EXTL1, DTL, GAD1, LNX1, SIAE, DPP10, ANKRD55

Column: Table_4.XLSX-Neuronal_cell_type_specific-Unnamed_16
Caption: 2011; Werling et al., 2016. The genes in these gene sets are summarized in **Supplementary Table 4**  Click here for additional data file
Genes (28): KHDRBS2, USP45, SPOCK2, RYR2, SYTL2, MARK1, ARPP19, SLC24A3, HSP90AB1, FBXW8, ALOX12B, DCX, SOX5, ZNF536, GABRB2, GPR88, DLGAP1, GRIN3A, LDB2, CASZ1, CELF2, SLC6A1, BIN1, SCUBE1, KCNC2, TESPA1, ANKRD6, MMP24

Column: Table_4.XLSX-Neuronal_cell_type_specific-Unnamed_17
Caption: 2011; Werling et al., 2016. The genes in these gene sets are summarized in **Supplementary Table 4**  Click here for additional data file
Genes (29): ALOXE3, R3HDM1, AFF3, CXCL14, RAI14, EPHA3, SIAH3, XKR4, CSMD1, CLSTN2, PPP2R2C, TUBA1B, OLFM1, AVPI1, SYT1, POU6F2, ARPP21, NRGN, CELF4, LOX, CALB2, APBA1, GNPTAB, PCP4, CNTNAP2, GRIK4, SYT10, SPARCL1, KIT

Column: Table_4.XLSX-Neuronal_cell_type_specific-Unnamed_18
Caption: 2011; Werling et al., 2016. The genes in these gene sets are summarized in **Supplementary Table 4**  Click here for additional data file
Genes (30): DLX5, POLB, NEBL, CNR1, ARAF, LMO7, CALY, WDR47, FREM1, RND3, MAP1B, CADPS2, AMZ1, CNNM1, GDA, KCNA1, ROBO2, ATP1B1, NFYA, DPP10, CRHBP, TP53, PLEKHA6, NPR3, TRMT9B, SOWAHA, RIT2, SLC60A1, LDB2, ASAP1

Column: Table_4.XLSX-Neuronal_cell_type_specific-Unnamed_19
Caption: 2011; Werling et al., 2016. The genes in these gene sets are summarized in **Supplementary Table 4**  Click here for additional data file
Genes (29): ACSL6, MYO5B, CA10, GRIK4, RIT2, CLSTN1, MPP3, CBLN2, LRP5, ANO5, MYT1L, DGKB, POU3F4, NKAIN2, ICAM5, SNAP25, ONECUT2, RND1, ARPP21, CAMK2A, ERBB4, PDE1B, RHBDL1, SLC24A3, ARHGAP24, NME5, ZBTB18, KCNC2, ATP1A1

Column: Table_4.XLSX-Neuronal_cell_type_specific-Unnamed_20
Caption: 2011; Werling et al., 2016. The genes in these gene sets are summarized in **Supplementary Table 4**  Click here for additional data file
Genes (31): CDH9, KSR2, EBF1, CAPN5, SP8, PTPRK, OSBPL10, AP1S1, PAPPA2, TRPM3, GLCE, MLIP, SLC22A10, CHN1, ARMCX2, REPS2, FSTL5, ATP2A2, TAFA1, STMN1, CXCR4, TMEM108, VAT1L, INPP4B, TMEM132C, GCNT4, SYNE1, SLC17A6, BEX1, CADPS2, APLP2

Column: Table_4.XLSX-Neuronal_cell_type_specific-Unnamed_21
Caption: 2011; Werling et al., 2016. The genes in these gene sets are summarized in **Supplementary Table 4**  Click here for additional data file
Genes (31): VWC2, CRHBP, B4GALT6, RXFP1, ECEL1, KALRN, ENC1, PITPNM2, GRIK2, NPAS4, SYNPR, YPEL1, CCNB2, CDH12, TMEM59L, EPHB6, DGKA, NKAIN2, NALCN, ATP2B2, DISP2, RASGEF1A, LAMP5, AP2B1, ALPK1, RTN3, KCNAB1, ARMCX4, B3GALT2, TCF4, SHISA6

Column: Table_4.XLSX-Neuronal_cell_type_specific-Unnamed_22
Caption: 2011; Werling et al., 2016. The genes in these gene sets are summarized in **Supplementary Table 4**  Click here for additional data file
Genes (28): KHDRBS3, NIPAL2, TP73, SARAF, DLGAP1, ARL4C, NBEA, GPR6, PLEKHG2, CRTAC1, TIAM2, ARNT2, NR4A2, SYT16, ZNF536, MAP3K5, AP3B2, TMEM163, CALB1, ATP6V1D, VSNL1, ALK, SLC35F3, FAM131A, KCNC1, PPP2R2C, BUB1, EPHX4

Column: Table_4.XLSX-Neuronal_cell_type_specific-Unnamed_23
Caption: 2011; Werling et al., 2016. The genes in these gene sets are summarized in **Supplementary Table 4**  Click here for additional data file
Genes (28): HS6ST3, AR, PRICKLE2, NRXN3, SOX1, ENTPD3, WLS, GRIK1, CHRNA6, ARHGAP9, NRGN, SLC12A5, TUBB2A, DRD2, KCNH3, ARRB1, CDC42EP3, B4GALT2, AK5, CADPS2, CRACDL, GPR22, SEL1L3, GRIK3, PERP, TTC28, ADRA2A, NRG1

Column: Table_4.XLSX-Neuronal_cell_type_specific-Unnamed_24
Caption: 2011; Werling et al., 2016. The genes in these gene sets are summarized in **Supplementary Table 4**  Click here for additional data file
Genes (29): SLIT3, ARF1, EIF4EBP1, EPHA7, GAD1, CRACDL, POU3F4, RGS16, PCDH11Y, RTN1, SLITRK1, LYRM9, HS3ST4, ASIC2, PTPRM, CDK5R1, ARX, FOXG1, GABRB2, STT3B, KIF11, ALCAM, GPR158, UCHL1, TLE2, STRIP2, BSN, ROBO1, FSTL4

Column: Table_4.XLSX-Neuronal_cell_type_specific-Unnamed_25
Caption: 2011; Werling et al., 2016. The genes in these gene sets are summarized in **Supplementary Table 4**  Click here for additional data file
Genes (31): TP53I11, RALYL, EGR3, ABLIM2, ROBO2, ELAVL2, STRIP2, ATCAY, IL1RAPL2, SPARCL1, STK10, PROM1, KCTD8, PTCHD4, FANCG, KHDRBS2, OLFM1, KCNK3, SPX, LZTS1, PRKCG, ATP1B1, RFX3, C2CD4C, ARF5, PHACTR1, ERBB4, DCAF6, YPEL4, VIP, KCNH7

Column: Table_4.XLSX-Neuronal_cell_type_specific-Unnamed_26
Caption: 2011; Werling et al., 2016. The genes in these gene sets are summarized in **Supplementary Table 4**  Click here for additional data file
Genes (28): ISLR2, DIRAS2, B4GALT5, MMAA, ARHGAP39, FGF14, ZNF385D, TTC28, NELL2, MEF2C, NHSL3, KIAA1217, CAMK1, MGAT4C, SCN4B, DOK5, RAPGEF2, GLS2, TINCR, PBX3, TSPYL2, GABRB1, POLA1, AK5, PLCH1, PTPRD, SATB2, ALDOA

Column: Table_4.XLSX-Neuronal_cell_type_specific-Unnamed_27
Caption: 2011; Werling et al., 2016. The genes in these gene sets are summarized in **Supplementary Table 4**  Click here for additional data file
Genes (30): GAD2, GFOD2, GABRB2, CPNE7, ARHGEF28, CABP1, KCNQ3, DUSP3, SSTR2, RIMS1, KHDRBS3, AGBL4, MME, DPYSL3, HAPLN4, SYTL5, BEX3, ARL4D, EPHA5, ZNF43, KIF26B, GRIN2A, CHRM3, LUZP2, IGF1, BAIAP2L2, THY1, NDST3, CNTN5, TMEM38A

Column: Table_4.XLSX-Neuronal_cell_type_specific-Unnamed_28
Caption: 2011; Werling et al., 2016. The genes in these gene sets are summarized in **Supplementary Table 4**  Click here for additional data file
Genes (29): GRIK3, NALCN, RASAL1, PCSK2, ABTB3, ST8SIA2, CHRM3, EPHA3, FBXL7, CDH11, DLGAP2, CYP46A1, ST3GAL1, SATB2, FAM217B, STMN2, MINK1, CA10, BAIAP3, MMP16, PTPRM, ARHGEF9, NRGN, EPDR1, CACNA1A, NXPH4, SDR42E1, SIAE, ZEB2

Column: Table_4.XLSX-Neuronal_cell_type_specific-Unnamed_29
Caption: 2011; Werling et al., 2016. The genes in these gene sets are summarized in **Supplementary Table 4**  Click here for additional data file
Genes (28): GPR155, VWC2, SLC35F3, UCHL1, PTPRO, PSMG1, ZFPM2, HSP90AA1, KIF5A, DYNC2I2, SGCZ, CACNA1I, DUSP4, SLA, AKNA, LDB2, HROB, KCNAB1, RUNX1T1, KCTD16, DLGAP2, NT5C1A, TAX1BP3, FLRT2, CNTNAP3B, VAV2, SNAP25, ARL15

Column: Table_4.XLSX-Neuronal_cell_type_specific-Unnamed_30
Caption: 2011; Werling et al., 2016. The genes in these gene sets are summarized in **Supplementary Table 4**  Click here for additional data file
Genes (29): TUBB2A, PTPRE, TMEM45A, SOX11, VAMP1, EGFR, SLIT3, GPRIN3, PLP1, SGTB, CACNB3, SLC35F1, CALM3, TIAM1, SLC17A6, ST3GAL1, PTPRR, NHS, DPP10, SCG2, ARPC2, ADARB2, KNL1, EPHA5, NPTN, CTSB, PRDM8, BCAT1, ARPP21

Column: Table_4.XLSX-Neuronal_cell_type_specific-Unnamed_31
Caption: 2011; Werling et al., 2016. The genes in these gene sets are summarized in **Supplementary Table 4**  Click here for additional data file
Genes (28): GAPDH, TRAF5, POLD1, SV2B, VSNL1, CADM3, RNLS, ARSJ, BEAN1, PCDH11X, ARL4D, TSPYL2, CCDC107, PRELID2, CHN1, MLIP, MAPK8IP1, NDRG4, STXBP6, DMTN, PGM2L1, TSHZ3, IL17RD, LRRTM2, ADGRL2, KHDRBS2, SH3BP5, RGS6

Column: Table_4.XLSX-Neuronal_cell_type_specific-Unnamed_32
Caption: 2011; Werling et al., 2016. The genes in these gene sets are summarized in **Supplementary Table 4**  Click here for additional data file
Genes (30): FOXJ2, CALML3, ATP1A1, BEX3, SV2B, ARHGAP32, GPR158, KCNIP2, NRG3, TENM1, PLCXD3, NPTN, ABRACL, DNER, ASAP2, SERTM1, GRID2, ROBO2, NELL2, BLCAP, EPHA4, CYB561, ZFHX3, TAPBP, FLRT2, PITPNM3, CXCL14, PDE3A, N4BP2, TTK

Column: Table_4.XLSX-Neuronal_cell_type_specific-Unnamed_33
Caption: 2011; Werling et al., 2016. The genes in these gene sets are summarized in **Supplementary Table 4**  Click here for additional data file
Genes (30): CX3CL1, YWHAG, KCNK1, SCN7A, PHYHIP, NALCN, BMP3, KAZN, SPOCK3, SLCO5A1, SLA, EPB41L4B, SCG2, PDE1A, PKM, ASPHD2, CAMK2N1, RNF122, SEMA3C, AFDN, LINGO2, HNMT, GABRA4, LMO3, DLX1, PDE4D, ZNF385D, VAX1, CDC20, TENM2

Column: Table_4.XLSX-Neuronal_cell_type_specific-Unnamed_34
Caption: 2011; Werling et al., 2016. The genes in these gene sets are summarized in **Supplementary Table 4**  Click here for additional data file
Genes (30): SARAF, PTPRK, RGS7, NALCN, CDKL5, AP1S2, CD24, PTPN3, GABRG3, ABTB3, EFNB1, CAMKK2, ISLR2, YWHAH, CHRM3, ATCAY, VSNL1, OLFM3, BACH1, SNRPN, GABRA1, STEAP2, B3GAT1, PTPRT, RCAN3, SLC7A14, NEUROD2, SOX1, SPOCK3, CLSTN1

Column: Table_4.XLSX-Neuronal_cell_type_specific-Unnamed_35
Caption: 2011; Werling et al., 2016. The genes in these gene sets are summarized in **Supplementary Table 4**  Click here for additional data file
Genes (28): LRRC4C, CA10, ENC1, KIF20A, CABP1, QTMAN, TSPAN7, SDK1, CCDC14, B4GALNT1, ZNF536, KCNC4, NAPA, SYT4, BTBD2, RAB3B, SYT1, ENTPD3, LRRTM4, KCNH1, DLX1, CYRIA, SV2B, ARHGDIG, NEDD9, SLC12A5, PRDM10, ARPP21

Column: Table_4.XLSX-Neuronal_cell_type_specific-Unnamed_36
Caption: 2011; Werling et al., 2016. The genes in these gene sets are summarized in **Supplementary Table 4**  Click here for additional data file
Genes (29): ALK, RPH3A, DCAF6, HYCC1, LDAF1, CCKBR, ATP2B1, NHS, LYRM9, NRG3, MAP1LC3A, LAMC2, ENC1, FBXO5, WSCD2, EPHA5, TENM3, EFNA5, NOL4, C1QL1, GRIN3A, CDH18, PRNP, CBLN2, BAG4, CBX7, RGS4, ZNF711, EDIL3

Column: Table_4.XLSX-Neuronal_cell_type_specific-Unnamed_37
Caption: 2011; Werling et al., 2016. The genes in these gene sets are summarized in **Supplementary Table 4**  Click here for additional data file
Genes (29): SERPINI1, GRIK2, BCR, CACNG5, RXFP1, DLGAP2, PLCXD3, SLIT3, GAREM1, PCDH11X, SCN2A, FARP1, ZBTB7A, SELENOW, EFNA5, GAP43, PLD5, NKAIN2, CDH18, DUSP3, ALDH5A1, MAP1A, C8orf34, NREP, SMOC2, NEUROG2, IRAG2, MSI1, SPOCK2

Column: Table_4.XLSX-Neuronal_cell_type_specific-Unnamed_38
Caption: 2011; Werling et al., 2016. The genes in these gene sets are summarized in **Supplementary Table 4**  Click here for additional data file
Genes (29): DGKB, CCK, MMP16, CELF1, ICAM5, FOXG1, RPH3A, TSPAN6, CNTNAP2, GRM1, RBMS3, CALM1, MLIP, TRHDE, TUBA8, L3MBTL3, CHRM4, SDK1, MRAP2, DLX2, CALB2, PAM, BHLHE22, SYNPR, FRAS1, PLEC, SLIT1, EPB41L2, LDB1

Column: Table_4.XLSX-Neuronal_cell_type_specific-Unnamed_39
Caption: 2011; Werling et al., 2016. The genes in these gene sets are summarized in **Supplementary Table 4**  Click here for additional data file
Genes (29): KCNT2, CDH12, KCNF1, GPR155, CCDC8, CX3CL1, FAT4, PTCHD4, RAB27B, NEFL, RAPGEF4, STX1A, CALCA, ZNF385B, ZWILCH, PTPRM, BRD9, TRIP13, MDGA2, FBXO25, PLD3, EPHA6, TRPC4, REPS2, PRUNE2, KIF26A, PCBD1, LRRTM4, CISH

Column: Table_4.XLSX-Neuronal_cell_type_specific-Unnamed_40
Caption: 2011; Werling et al., 2016. The genes in these gene sets are summarized in **Supplementary Table 4**  Click here for additional data file
Genes (29): SKA3, SOX6, POPDC1, CCK, CHL1, CHPF, ABLIM3, CAMK2D, LRRC27, SRXN1, FOXP1, AIM2, MAP7, KIRREL3, SLC6A1, CRACD, GALNT9, ERC2, SLC35D4, ENPP5, PRNP, ME1, ZNF385B, TSPAN7, OXR1, CMPK2, HTR2A, PBX1, ADCY2

Column: Table_4.XLSX-Neuronal_cell_type_specific-Unnamed_41
Caption: 2011; Werling et al., 2016. The genes in these gene sets are summarized in **Supplementary Table 4**  Click here for additional data file
Genes (28): CCNH, RAPGEFL1, LAMP5, PRDM2, DAB1, SCG5, TENM1, KCNH1, ANKRD50, GLRA3, HTR7, PDE1A, NGFR, TSPAN7, FOXM1, MUC1, AFDN, VGF, NOS1, C2CD2L, BCL11A, CNTNAP5, KHDRBS3, TAFA2, TUBA8, STXBP1, CACNA1B, SPARCL1

Column: Table_4.XLSX-Neuronal_cell_type_specific-Unnamed_42
Caption: 2011; Werling et al., 2016. The genes in these gene sets are summarized in **Supplementary Table 4**  Click here for additional data file
Genes (29): NIPAL3, CDH7, SGTB, DCC, CHN1, CHGB, C2CD4A, GALNTL6, NBEA, CNTN5, TMEM130, CYRIA, CENPO, GRIA4, PBX1, ENOX1, MAGEL2, HLF, PTPRE, GPRC5B, COBL, MAF, SERINC1, CNR1, GPR21, SNCA, TOX2, SAMD5, DGKA

Column: Table_4.XLSX-Neuronal_cell_type_specific-Unnamed_43
Caption: 2011; Werling et al., 2016. The genes in these gene sets are summarized in **Supplementary Table 4**  Click here for additional data file
Genes (28): SCG5, COBL, NRIP3, SEZ6L2, DACT1, GRIA4, VWC2L, PBK, TOX, ISLR2, SNRPN, COL5A1, RALYL, E2F2, PACSIN1, CACNA1E, NHSL3, NRXN3, SLC12A5, MCTP1, TESC, CAMK4, SCN2B, CDS2, FGD1, MYCN, KCNIP4, ATP1A1

Column: Table_4.XLSX-Neuronal_cell_type_specific-Unnamed_44
Caption: 2011; Werling et al., 2016. The genes in these gene sets are summarized in **Supplementary Table 4**  Click here for additional data file
Genes (30): FAIM2, CTTNBP2, RYR2, GABRB3, ASPH, P2RY1, LHFPL3, RASD2, PPP2R2B, TUBA4A, SGCD, SIK3, KCNA1, ARHGAP10, C8orf34, MTUS2, CACNG8, PPM1J, ANO3, CELF6, PDZRN4, COL6A1, EIF4A2, GRM2, RBMS3, MEX3B, NXN, GRIP1, MAML3, HPRT1

Column: Table_4.XLSX-Neuronal_cell_type_specific-Unnamed_45
Caption: 2011; Werling et al., 2016. The genes in these gene sets are summarized in **Supplementary Table 4**  Click here for additional data file
Genes (30): RASGEF1A, ZNF277, AFAP1, TMSB10, ADAMTS17, PRR11, ZMAT4, L3MBTL4, NFIB, SLC6A7, CIB2, RYR3, CADM2, DLGAP2, PCDH15, HS3ST4, CDH13, CDH18, CORO2A, NTS, RAP1GAP, UNC13C, GRIK1, RAPGEFL1, CRABP1, GOT1, IL1RAPL2, PCSK1N, RAP2A, RASSF4

Column: Table_4.XLSX-Neuronal_cell_type_specific-Unnamed_46
Caption: 2011; Werling et al., 2016. The genes in these gene sets are summarized in **Supplementary Table 4**  Click here for additional data file
Genes (29): SLC24A3, EIF4A2, ZNF385D, CIDEA, CMTM4, VWC2, GPC6, CAMSAP3, QTMAN, UNC5D, KCNAB2, NFIB, ADAM22, TOM1, FAM222A, DOK5, LHX6, ATAT1, TPPP3, SLC9A9, SYNJ1, POLE2, ENO2, CRY1, CPA2, DCLK1, ICA1L, SGPP2, SLC4A3

Column: Table_4.XLSX-Neuronal_cell_type_specific-Unnamed_47
Caption: 2011; Werling et al., 2016. The genes in these gene sets are summarized in **Supplementary Table 4**  Click here for additional data file
Genes (29): SLC6A1, MYO5B, HECW1, FRMD3, ZNF804A, PELI1, NRG1, FHOD1, TAFA2, MBP, PKP2, LGI1, SGPP2, SKAP2, SETBP1, PDZD2, NIPAL2, GRM7, RAB3A, MICAL2, CCNG2, PDE4D, PPP2R5B, CAMTA2, CPNE9, CILP2, TEAD2, GALNTL6, SLC17A7

Column: Table_4.XLSX-Neuronal_cell_type_specific-Unnamed_48
Caption: 2011; Werling et al., 2016. The genes in these gene sets are summarized in **Supplementary Table 4**  Click here for additional data file
Genes (27): NRIP2, SELENOW, HEPACAM, PRKCB, TP53I11, PARP16, SLC35F3, CLNK, CRHR1, TOLLIP, LINGO1, CASD1, THSD7B, KLHL5, CKB, SLA, PDE4D, PAPPA2, TENM2, PLK1, TMEM38A, NELL1, SYT9, CMKLR2, SCG2, UBASH3B, NREP

Column: Table_4.XLSX-Neuronal_cell_type_specific-Unnamed_49
Caption: 2011; Werling et al., 2016. The genes in these gene sets are summarized in **Supplementary Table 4**  Click here for additional data file
Genes (27): MCUB, SCN3A, GOT1, KLF12, CST6, HES6, SYNPR, YWHAG, DPP4, ALKBH6, ADCY2, SERINC1, ADCY8, NEFM, SNRPN, FSTL4, FAM110B, PACSIN1, PCLO, RAP2A, CNTNAP4, IGSF9, DPP10, CNR1, RAB40B, CDK5R2, CXXC4

Column: Table_4.XLSX-Neuronal_cell_type_specific-Unnamed_50
Caption: 2011; Werling et al., 2016. The genes in these gene sets are summarized in **Supplementary Table 4**  Click here for additional data file
Genes (28): CCDC112, CRMP1, CUX1, SKAP2, LRCH1, PLEKHA5, PITPNM3, GRM2, CADPS, CHD5, CNTN5, SEMA3C, EPHX4, NDFIP1, CHRM4, OGDHL, CYP46A1, CHRNA2, CHRM3, BUB1B, CPEB1, HECW1, TTR, ANKRD55, MAGI3, PSAP, TIAM1, NFIB

Column: Table_4.XLSX-Neuronal_cell_type_specific-Unnamed_51
Caption: 2011; Werling et al., 2016. The genes in these gene sets are summarized in **Supplementary Table 4**  Click here for additional data file
Genes (28): SHISA2, CNTNAP3, CDK2, SYN1, EPHA4, CDH8, SOX1, CCDC32, LIMCH1, PREPL, COBL, DPF3, RAPGEF4, TRHDE, KLHL3, RELL2, ARL4D, PPFIA2, CYP46A1, KCNIP1, SNTG1, RARB, ELAVL2, BACH2, CWH43, KCND1, SPRYD3, CREG2

Column: Table_4.XLSX-Neuronal_cell_type_specific-Unnamed_52
Caption: 2011; Werling et al., 2016. The genes in these gene sets are summarized in **Supplementary Table 4**  Click here for additional data file
Genes (27): TOX, CYP26B1, DACT1, CEND1, SV2B, CCDC85B, CHRM3, ASTN2, CEP135, DLX2, SPOCK3, KCNG3, OSBPL1A, TPPP, SLC32A1, NTSR1, GPR22, GRIN3A, ME1, COL19A1, FAIM2, TRHDE, CHRM4, TROAP, PDGFD, CAMK2A, MCU

Column: Table_4.XLSX-Neuronal_cell_type_specific-Unnamed_53
Caption: 2011; Werling et al., 2016. The genes in these gene sets are summarized in **Supplementary Table 4**  Click here for additional data file
Genes (26): BDNF, FMN1, ATRNL1, SERTAD4, ENPP5, ATP6AP2, OSBPL10, COL25A1, RAB3C, NAPB, CCDC88C, GAP43, TMSB4X, POU3F2, KIAA1549L, RORA, UNC5D, LCORL, MGAT4C, FAT2, SYN1, LBR, RELN, TIAM1, EGR3, CCNDBP1

Column: Table_4.XLSX-Neuronal_cell_type_specific-Unnamed_54
Caption: 2011; Werling et al., 2016. The genes in these gene sets are summarized in **Supplementary Table 4**  Click here for additional data file
Genes (27): RERG, LMO3, DACT2, GOT1, ATP1A3, PPP2R2C, ST6GALNAC6, ATP1A1, RGS4, DCC, RASGRF2, CCDC88C, TRHDE, COL26A1, ADGRL2, ENO2, ST6GALNAC5, CBLB, FRMD4A, SUOX, MACROD2, TMEM74, NDFIP2, NNAT, NOCT, DNER, ARL6IP6

Column: Table_4.XLSX-Neuronal_cell_type_specific-Unnamed_55
Caption: 2011; Werling et al., 2016. The genes in these gene sets are summarized in **Supplementary Table 4**  Click here for additional data file
Genes (27): NETO1, CNTN5, RGS6, CNTNAP4, COPRS, ABCG4, CAMK2B, AP1S2, DKKL1, CAMK1D, E2F5, GRIN2B, TSKU, OXR1, GLRA3, BACH2, RIMS2, P4HA2, FSTL4, SORCS1, PCDHGC5, CDC25B, PEX5L, DYNLL1, RASD2, SOX6, PLEKHA7

Column: Table_4.XLSX-Neuronal_cell_type_specific-Unnamed_56
Caption: 2011; Werling et al., 2016. The genes in these gene sets are summarized in **Supplementary Table 4**  Click here for additional data file
Genes (28): LGI3, SERPINI1, CRABP1, HCRTR2, CDC40, DOC2A, TPD52L1, FAIM2, DOCK10, WIF1, NETO2, NEFM, MCF2, TSKU, NPTN, PPFIA2, RIMS2, ENO2, HCN1, KCNB2, PENK, SCN5A, PRELID2, B3GNT5, ZFPM2, CACNA1E, RIN2, SHB

Column: Table_4.XLSX-Neuronal_cell_type_specific-Unnamed_57
Caption: 2011; Werling et al., 2016. The genes in these gene sets are summarized in **Supplementary Table 4**  Click here for additional data file
Genes (27): DPF1, LRP12, DOCK3, CDK4, DYNLL1, GPR161, AQP4, MC4R, ADCY8, GABRG3, RUBCNL, RGS4, GRM2, KNDC1, HSPB3, KAZN, RASGRF2, DNM1, EPHA7, SPHKAP, SGPP2, CDK17, ACSL6, CRHBP, OXR1, SOX8, LZTS1

Column: Table_4.XLSX-Neuronal_cell_type_specific-Unnamed_58
Caption: 2011; Werling et al., 2016. The genes in these gene sets are summarized in **Supplementary Table 4**  Click here for additional data file
Genes (27): BHLHE41, SLC7A4, PKNOX2, CDS1, SETBP1, ANO4, ZNF488, EIF3D, STXBP1, PIP5K1B, GABRB3, FSTL5, LPL, KCNA5, TMEM132D, LGR4, PLK4, SEZ6, DTL, ADGRL2, CACNB3, CABP1, SYT12, EPB41L4B, NEFL, CUL7, ZCCHC14

Column: Table_4.XLSX-Neuronal_cell_type_specific-Unnamed_59
Caption: 2011; Werling et al., 2016. The genes in these gene sets are summarized in **Supplementary Table 4**  Click here for additional data file
Genes (28): DOCK10, CNTN6, RTL8B, BEND4, ANO4, ACSL6, OXR1, SERPINI1, MMP16, HYCC1, EPOP, ARHGAP20, TUBA8, RRAGD, CNDP1, APP, CDH12, CACNA1B, CELF1, PTPRT, DRD1, CMTM4, PPP2R2C, FAM81A, ANTXR2, TMTC1, S100B, PPARGC1A

Column: Table_4.XLSX-Neuronal_cell_type_specific-Unnamed_60
Caption: 2011; Werling et al., 2016. The genes in these gene sets are summarized in **Supplementary Table 4**  Click here for additional data file
Genes (26): E2F1, MYT1L, GPD1L, PGM2L1, ARAP2, PSAP, PMFBP1, SGK1, CELF6, CELSR2, VAV2, CYGB, RACGAP1, EHD3, GABRG3, ZMAT3, ARL10, KCNC2, UBTD2, LRRC7, STK32C, STPG1, LINGO2, RPH3A, ALDOC, PPP2R3A

Column: Table_4.XLSX-Neuronal_cell_type_specific-Unnamed_61
Caption: 2011; Werling et al., 2016. The genes in these gene sets are summarized in **Supplementary Table 4**  Click here for additional data file
Genes (27): LINGO2, RB1CC1, DTNA, SYNPR, NYAP2, NR3C2, PLK2, BEX2, GRIA1, SPSB4, KIF26B, EMX1, CHD3, CNTNAP1, IDS, CUBN, ITGA3, HECTD3, RFX3, DCAF7, LPCAT4, NR3C1, CAMK1G, LATS1, KCNH7, TOLLIP, TTC9

Column: Table_4.XLSX-Neuronal_cell_type_specific-Unnamed_62
Caption: 2011; Werling et al., 2016. The genes in these gene sets are summarized in **Supplementary Table 4**  Click here for additional data file
Genes (28): LRFN5, PGAM1, TTLL12, EPHA8, HERC6, PTPRN, DCHS1, ATP2A2, DTNA, CENPM, CNTN4, AFAP1, CLSTN2, NDRG4, SEMA3A, TENM3, L1CAM, OSBPL6, MMS22L, CHRD, SLC22A17, CNTNAP1, KCTD2, DIRAS1, EDNRB, NR4A3, ASTN2, GRIK2

Column: Table_4.XLSX-Neuronal_cell_type_specific-Unnamed_63
Caption: 2011; Werling et al., 2016. The genes in these gene sets are summarized in **Supplementary Table 4**  Click here for additional data file
Genes (28): CLSTN2, FRMPD4, NRIP3, RAPGEF4, LGI3, ERC2, KAZN, NAPB, CHD3, CHRM5, PGM2L1, KCNIP1, RET, DLAT, LRRC8B, OXCT1, HLF, RTKN2, RAD54L, CAMK2A, GABRG3, GABRG1, TET2, ADD2, KCNH7, CARHSP1, GABRA1, LGALSL

Column: Table_4.XLSX-Neuronal_cell_type_specific-Unnamed_64
Caption: 2011; Werling et al., 2016. The genes in these gene sets are summarized in **Supplementary Table 4**  Click here for additional data file
Genes (27): GPR21, PIM2, CHST15, GAD1, LMO4, RCAN2, CREG2, GRIK3, SLC12A5, ZNF385D, DLEU7, TLE3, CHST10, EVI5, CNKSR2, PTPRN, TAC3, MAPK4, CDCA7, COL9A1, CENPU, BCL11A, NAPB, GALNT13, SLC22A17, FOXN3, PLD5

Column: Table_4.XLSX-Neuronal_cell_type_specific-Unnamed_65
Caption: 2011; Werling et al., 2016. The genes in these gene sets are summarized in **Supplementary Table 4**  Click here for additional data file
Genes (26): DLX1, DSCAM, CYB561, INTS7, TMSB4X, GRIA3, GLS2, PLP1, ZBTB16, EXPH5, PAXIP1, ARL4C, ST6GALNAC5, KCND2, SIDT1, PCSK1N, KCNA6, CHST1, SNCA, ENC1, KNTC1, FGF1, KIRREL1, ITPR2, PITPNM3, ABRACL

Column: Table_4.XLSX-Neuronal_cell_type_specific-Unnamed_66
Caption: 2011; Werling et al., 2016. The genes in these gene sets are summarized in **Supplementary Table 4**  Click here for additional data file
Genes (27): CD9, PLK2, SCG2, SLC35F2, KCNK9, CLCNKA, TUBA4A, KCNC2, TFPT, SCN2A, GNB4, FBXL16, FAM171A2, COL22A1, SOX4, PAM, ZEB2, VWC2, ANO3, DLX2, HPCA, GINS2, SYT2, GNG3, YWHAB, OSBPL3, ANKRD30BL

Column: Table_4.XLSX-Neuronal_cell_type_specific-Unnamed_67
Caption: 2011; Werling et al., 2016. The genes in these gene sets are summarized in **Supplementary Table 4**  Click here for additional data file
Genes (25): TUBA1A, GPRIN1, FAP, TMEM130, MTUS2, CNKSR2, FRMD3, WWTR1, CPXM2, USP3, CPNE6, ADAM22, NSG2, CDC42EP3, HOMER1, ATP8B1, ERC2, DGKD, DLX6, ARHGAP26, CACNA2D3, MAOB, CYP46A1, RFC5, PJA1

Column: Table_4.XLSX-Neuronal_cell_type_specific-Unnamed_68
Caption: 2011; Werling et al., 2016. The genes in these gene sets are summarized in **Supplementary Table 4**  Click here for additional data file
Genes (26): KRT222, CLU, SORCS3, SLC8A1, UNC13A, SOX4, GLT1D1, SLC1A2, KIF21B, TMEM108, CPLX1, GLP1R, CEP170B, CPSF2, DUSP26, DNAJC12, ING2, ADAP1, KCNH5, ASPM, IGF1, NSRP1, GDI1, FBXL2, SLC22A17, CTTNBP2

Column: Table_4.XLSX-Neuronal_cell_type_specific-Unnamed_69
Caption: 2011; Werling et al., 2016. The genes in these gene sets are summarized in **Supplementary Table 4**  Click here for additional data file
Genes (26): GRIA3, NEDD4L, CDK5R1, CNTN4, MCM4, FHOD3, DNAJC27, ABTB1, RAP2A, TSPAN9, C1QTNF4, CPT1C, DAB1, TPRG1L, GABRA4, PLD3, PRKCD, UNC5D, CAMK4, ARF3, KSR2, BCL9, GRIA4, SEZ6L, NPAS3, CXCL14

Column: Table_4.XLSX-Neuronal_cell_type_specific-Unnamed_70
Caption: 2011; Werling et al., 2016. The genes in these gene sets are summarized in **Supplementary Table 4**  Click here for additional data file
Genes (27): GRIA3, CBLN1, DOK6, NEIL3, LRCH2, GRK5, PRUNE2, SCG2, GPD1L, TRIO, INPP4B, CCND2, REM2, ENTPD3, DNAJC5, SSBP2, PINK1, GRIN2D, ATP6V0B, IL1RAPL1, FNDC9, TSPAN7, SKAP2, ASIC2, CADM3, SIAE, CRYM

Column: Table_4.XLSX-Neuronal_cell_type_specific-Unnamed_71
Caption: 2011; Werling et al., 2016. The genes in these gene sets are summarized in **Supplementary Table 4**  Click here for additional data file
Genes (27): RPAIN, SLC17A7, SCN2B, GPR83, CSMD1, FOXP2, NRG4, RYR2, UNC5D, EPHB6, LRRC27, CD55, RCBTB2, DPP4, PEBP1, RHOV, SLITRK1, MAPK13, TAMALIN, DNAJC6, CLSTN3, NKAIN1, KCTD16, FAM110A, WDR62, GRIK1, GRIA4

Column: Table_4.XLSX-Neuronal_cell_type_specific-Unnamed_72
Caption: 2011; Werling et al., 2016. The genes in these gene sets are summarized in **Supplementary Table 4**  Click here for additional data file
Genes (27): MAP3K5, AFF4, SLC44A5, TRERF1, EFNA3, USP49, PAK5, FRZB, FDXACB1, CNTN5, SIRPA, CSTF3, CCK, SLC46A3, ELL2, YWHAB, TAF5, FRMD5, SHISA4, LRRK1, CHD5, DNM3, ATP13A2, CENPV, PDGFC, GRK3, PIP5K1B

Column: Table_4.XLSX-Neuronal_cell_type_specific-Unnamed_73
Caption: 2011; Werling et al., 2016. The genes in these gene sets are summarized in **Supplementary Table 4**  Click here for additional data file
Genes (26): MYRIP, CTNND2, IQGAP2, RPS6KA2, GRIN2A, CAMK2A, DPYSL4, AGT, CDC42EP3, DHRS11, GPR26, SCN3B, TUBA4A, JAZF1, NAPB, HS6ST2, RPRM, GFRA2, NRSN1, BMP3, KIF24, MCM7, FST, RAB3C, MTSS1, NDRG4

Column: Table_4.XLSX-Neuronal_cell_type_specific-Unnamed_74
Caption: 2011; Werling et al., 2016. The genes in these gene sets are summarized in **Supplementary Table 4**  Click here for additional data file
Genes (25): MAPK13, FSTL4, CTSB, NELL2, GPRASP1, NLGN1, CYS1, DPYSL5, TRHDE, GINS1, SEZ6L2, GRP, CACNA1D, CA7, EEF1A2, GPAT4, CSRNP3, MTSS1, NDRG4, FBXL16, ACVR2A, FBLN1, FGF13, HOOK1, TLE6

Column: Table_4.XLSX-Neuronal_cell_type_specific-Unnamed_75
Caption: 2011; Werling et al., 2016. The genes in these gene sets are summarized in **Supplementary Table 4**  Click here for additional data file
Genes (27): NDFIP1, DBN1, GRM7, ZNF277, SATB2, YJEFN3, MEIS2, SOSTDC1, ELF4, GABBR2, ARHGAP26, FAR2, ITPR1, DYNLL2, KLK6, PRKCB, EZH2, MTUS2, ATP8A2, MYT1L, MID2, RPH3A, MTCL2, ARHGAP20, DPYSL2, KIAA1549, MT3

Column: Table_4.XLSX-Neuronal_cell_type_specific-Unnamed_76
Caption: 2011; Werling et al., 2016. The genes in these gene sets are summarized in **Supplementary Table 4**  Click here for additional data file
Genes (27): TET1, KIF3C, GPC6, ARG2, NDFIP1, ECE2, LMO4, NOP2, SERPINE2, GRIK3, MAP2K4, SEMA6D, STX1A, SPARCL1, TPPP3, ZDHHC23, NECTIN3, MYCN, DNER, ATP6V1B2, TMEM132D, DAGLA, SLC33A2, GRIN2B, SCTR, NPTXR, GALT

Column: Table_4.XLSX-Neuronal_cell_type_specific-Unnamed_77
Caption: 2011; Werling et al., 2016. The genes in these gene sets are summarized in **Supplementary Table 4**  Click here for additional data file
Genes (26): DAPK1, PLXDC1, TH, CDH13, NEBL, BRINP2, PBX1, PELI3, EEPD1, NCEH1, CFL1, ATP6AP2, GRK3, SCOC, BZW2, KCNJ4, ZMAT4, CACNB4, GDPD5, SIAE, EPHB2, ALS2, KCNQ2, RGS6, KIF15, MYCN

Column: Table_4.XLSX-Neuronal_cell_type_specific-Unnamed_78
Caption: 2011; Werling et al., 2016. The genes in these gene sets are summarized in **Supplementary Table 4**  Click here for additional data file
Genes (26): SORCS2, ATP2B2, ABTB3, UNC13C, EGLN3, HTR4, DCAKD, NDST3, BCL11A, EPDR1, TCF4, PTPRU, PRDM8, PTGIS, TPK1, DNM1, TMEM255A, LIN7C, SCN8A, SLC44A5, GRPR, ZNF483, RRM1, FMN1, GFRA2, GRM5

Column: Table_4.XLSX-Neuronal_cell_type_specific-Unnamed_79
Caption: 2011; Werling et al., 2016. The genes in these gene sets are summarized in **Supplementary Table 4**  Click here for additional data file
Genes (26): MYBL2, POPDC3, ELAVL2, DAPK1, TMEM266, RPH3A, GOLGA7B, NNT, SIRPA, DCBLD1, NDRG4, CLSTN3, SATB2, CA11, CALB1, SLC7A8, LRGUK, GRIN2B, EIF4A2, LMO4, TPI1, PRKG1, PLPP5, LAMC2, RAB42, OSTF1

Column: Table_4.XLSX-Neuronal_cell_type_specific-Unnamed_80
Caption: 2011; Werling et al., 2016. The genes in these gene sets are summarized in **Supplementary Table 4**  Click here for additional data file
Genes (26): PTPRO, FSTL5, INPP5J, SOX12, ELAVL2, CACNA1C, KRTCAP3, DNAJC12, RASGRF2, HLF, NPTX1, SOWAHA, FBXW7, GP1BB, PLXNA4, MRAP2, GALNT18, CKB, DCLK2, DCLK1, HTATIP2, SYT4, L1CAM, CACNA2D1, DDX52, IL17RD
